Paper: PMC6099372
Gene lists read by software from the paper's tables and supplementary files (Rummagene). Names were converted to human gene symbols, whatever the organism studied; row order is not kept.

Column: BPA-28-521-s002.docx-0-Antigen
Caption: Figure S1. Expression of TGFB1, BMP2, BMP6, BMP7, and BMP9 in white matter. Representative images of TGFB1, BMP2, BMP6, BMP7, and BMP9 staining in the WM of control, AD, and SVD, respectively. Insets show TGFB1, BMP2, BMP6, BMP7, or BMP9‐positive activated astrocytes with large cell bodies (right panels), TGFB1 or BMP7‐positive pericytes (left panels in TGFB1 and BMP7), and BMP2‐positive endothelial cells (left panels in BMP2), respectively. Bars indicate 100 µm and 10 µm (insets). Figure S2. Oligodendrocyte precursor cells in the subventricular zone. Representative images for PDGFRA‐positive cells surrounding arterioles, venules and capillaries in the subventricular zone. Bars indicate 25 µm. Figure S3. Effects of BMP4 on oligodendrocyte maturation in the OPC differentiation assay. (A) Time‐lapse images of primary OPCs in differentiation media with or without BMP4. Insets show enlarged images. Bars indicate 100 μm and 50 μm (insets). (B) Representative triple‐immunofluorescent images for Mbp and Gfap, and their merged images with DAPI for nuclear staining. Insets show enlarged images. Bars indicate 100 µm and 15 µm (insets). (C, D) Relative mRNA levels of Mbp and Gfap in the differentiation assay. Mbp mRNA levels decrease in differentiation media containing BMP4 (**P < 0.001 for 1 and 10 ng/ml) in a dose‐dependent manner; the effect of BMP4 is reversed by noggin (**P < 0.001). Treatment with noggin alone increases Mbp (**P < 0.001) (C). BMP4 significantly increases Gfap mRNA expression (**P < 0.001 for 1 and 10 ng/ml) in a dose‐dependent manner; the effect of BMP4 is canceled out by noggin (**P < 0.001) (D). Vertical bars represent mean ± SD. Abbreviation is as follow: Cont, control; Gapdh, glyceraldehyde‐3‐phosphate dehydrogenase. Figure S4. Original gel pictures for western blots. The figure shows uncropped western blots displayed in Fig. 6C. (A) Bmp4 precursor and pro‐Bmp4 expressions are increased in BCAS mice compared with sham controls. Pdgfrb (B), but not Acta2 (C), expression is increased in BCAS mice compared with sham controls. Each band of Bmp4, Pdgfrb, and Acta2 is normalized to Tubg1. (D) Gfap expressions are increased in BCAS mice compared with sham controls, which are suppressed by noggin cICV (500 ng/day and 1000 ng/day). (E) Olig2 expressions are decreased in BCAS mice compared with sham controls, which are ameliorated by a high dose of noggin cICV (1000 ng/day). (F) Each band of Gfap and Olig2 is normalized to the band at 45 kDa stained with ponceau S. Asterisks show unknown bands. Abbreviations are as follows: B, BCAS; N500, Noggin 500 ng/day; N1000, Noggin 1000 ng/day; S, Sham operation. Table S1. Primary antibodies used for immunohistochemistry of human brain tissue. Table S2. Primers used for RT‐PCR. Table S3. Primary antibodies used for immunocytochemistry. Table S4. Primary antibodies used for immunohistochemistry of mouse brain tissue. Table S5. Primary antibodies used for western blot  Click here for additional data fil [...]
Genes (11): ACTA2, BMP2, BMP4, BMP6, BMP7, COL4A1, GDF2, MBP, PDGFRA, PDGFRB, TGFB1
